Gene lists read by software from the paper's tables and supplementary files (Rummagene). Names were converted to human gene symbols, whatever the organism studied; row order is not kept.

Genes (17): ADIPOQ ALPL ALPP BDNF BGLAP BMP2 BMP4 BMP6 BMPR1A EGF GFAP RUNX2 SMAD4 SP7 SPARC TGFB3 VWF
Column: 41467_2024_50054_MOESM1_ESM.pdf-0-Gene

Genes (8): BMP7 BMPR1B BMPR2 COL1A1 FGF10 FGF2 SOX9 SPP1
Column: 41467_2024_50054_MOESM1_ESM.pdf-1-PPARG

Genes (17): ALCAM CDH2 CSPG4 CXCL12 ICAM1 ITGAV ITGAX ITGB1 JAG1 KITLG LEPR LIF MMP2 NOTCH1 PDGFRA PDGFRB VCAM1
Column: 41467_2024_50054_MOESM1_ESM.pdf-2-Gene

Genes (10): CSF2 KDR NCAM1 NES NGFR POU5F1 THPO THY1 VEGFA VIM
Column: 41467_2024_50054_MOESM1_ESM.pdf-3-MCAM

Genes (7): ALCAM CSPG4 ITGAV ITGB1 MCAM PECAM1 THY1
Column: 41467_2024_50054_MOESM1_ESM.pdf-4-Marker

Genes (5): CD34 CD38 CD7 PTPRC THY1
Column: 41467_2024_50054_MOESM1_ESM.pdf-5-Marker

Genes (6): ALCAM CSPG4 ITGAV LEPR MCAM THY1
Column: 41467_2024_50054_MOESM4_ESM.xlsx-Figure_3-Unnamed_25

Genes (29): ALCAM CDH2 CSF2 CSPG4 CXCL12 ICAM1 ITGAV ITGAX ITGB1 JAG1 KDR KITLG LEPR LIF MCAM MMP2 NCAM1 NES NGF NGFR NOTCH1 PDGFRA PDGFRB POU5F1 THPO THY1 VCAM1 VEGFA VIM
Column: 41467_2024_50054_MOESM4_ESM.xlsx-Figure_3-Unnamed_40

Genes (26): ADIPOQ ALPL ALPP BDNF BGLAP BMP2 BMP4 BMP6 BMP7 BMPR1A BMPR1B BMPR2 COL1A1 EGF FGF10 FGF2 GFAP PPARG RUNX2 SMAD4 SOX9 SP7 SPARC SPP1 TGFB3 VWF
Column: 41467_2024_50054_MOESM4_ESM.xlsx-Figure_3-Unnamed_46

Paper: PMC11237034
